Paper: PMC12057048
Gene lists read by software from the paper's tables and supplementary files (Rummagene). Names were converted to human gene symbols, whatever the organism studied; row order is not kept.

Column: 12964_2025_2196_MOESM1_ESM.docx-0-Gene
Genes (5): CCR2, CCR5, CCR7, IKZF1, IL7R
